Paper: PMC4922335
Gene lists read by software from the paper's tables and supplementary files (Rummagene). Names were converted to human gene symbols, whatever the organism studied; row order is not kept.

Column: jomb-2014-0056.nxml--Gene
Caption: tests currently available for confirmation of metabolic disorders in USLD can be found in **Table II**  Genetic tests available in USLD for confirmation of metabolic disordersPHAGLACBSASPAACADSSH2D1ATAZMVK
Genes (7): ACADS, ASPA, CBS, GLA, LBR, MVK, SH2D1A
